Source: Rummagene, which extracts columns of genes from supplementary tables. Genes are given as human symbols even where the study used another organism, and not in the table's order.

Genes (8): ARID1A, ERBB2, FGFR3, KMT2D, PIK3CA, RB1, STAG2, TP53
Column: fimmu-16-1537808.nxml-Table_1-Gene

Paper: PMC11794230
